Paper: PMC3918105
Source: Rummagene, which extracts columns of genes from supplementary tables. Genes are given as human symbols even where the study used another organism, and not in the table's order.

Column: 1559-0275-11-1-S1.xls-Sheet1-Unnamed_1
Caption: identification of 3,488 unique peptides corresponding to 575 proteins. Out of these 575 proteins, **1**  Additional file 1: Table S1List of proteins identified from OA and RA synovial fluid along with the corresponding peptide sequences, coverage, total number of peptides, unique peptides, PSMs, 117/116 (RA/OA) ratio, 117/116 variability, modifications, Xcorr, IonScore, charge, MH+, delta mass (ppm), retention time (RT)  Click here for file
Genes (564): THBS4, CPLX2, HSP90AA1, CST6, EXTL1, RTN4RL2, H3-5, ACTB, LGALS3BP, ECM1, PSMB3, NCF1, GP1BA, OGN, PRIM2, GPX3, MMRN1, OMD, LUM, PI16, CDH1, NCAM1, CD163, ISLR, PRCP, HRG, CST3, TIA1, WARS1, CDH5, MBL2, FCGBP, DKK3, SH3BGRL3, MED13L, COL5A1, LBP, LAMB3, KRT2, PEBP4, RAB11FIP3, F12, C1RL, F10, PSMA1, PGD, CDH11, C3, MAP3K7, ACTN1, FCGRT, SLC3A2, DSC3, YWHAE, PPIA, DSG2, IGFBP2, FGL2, LCN2, SLIRP, MERTK, HABP2, PGLS, COLEC12, RINL, CYRIB, COL16A1, SPP1, ITIH1, MCAM, PSMA5, MVB12B, S100A12, ATXN2L, ARPC2, ACE, GC, ECI2, MB, C2, VIM, CPM, FERMT3, SLC27A5, PLTP, LSP1, LTF, IGLL5, DMAC2L, NUCB1, SSC5D, BGN, PTPRG, VTN, BNIP3, F7, RNASE2, F5, CFH, PPIB, VASN, PCOLCE, FBLN1, FGB, ECM2, CFHR3, PSMB1, S100A9, ITIH4, IGFBP3, CLU, ANK2, WHAMM, MEGF8, CD5L, YWHAG, CSPG4, GSN, IGFALS, C4B, IGFBP6, NOTCH4, CTBS, SERPINA4, KRT10, TIMP2, MDH1, PRG2, ACTA1, FOLR3, REXO2, SEMA7A, LEKR1, PSMA6, CFHR1, FUCA1, PSMA2, PSMA8, SCGB1A1, FGG, GGH, CFD, LRP1, PSMB5, CFI, AKR1B1, PKM, MARCKS, YIPF3, CHI3L2, CFAP52, SFRP4, APOA2, AOC3, AGGF1, PTPRS, SERPINF2, SLC38A10, COL3A1, MAN1A1, ENO1, LAMB1, ITIH3, ITGB1, NAGLU, MASP2, COL1A2, WDR1, DLG5, CP, LYVE1, MNDA, YWHAQ, LAMC1, COL18A1, HNRNPA2B1, THBS3, AMBP, F9, LTBP1, S100A4, TCN2, APOA4, APOC4, SERPINA7, PRDX5, DBH, F13A1, HEXB, BTNL8, KRT9, BST1, GDI1, NRP2, GOLM1, FGFR1, CLTC, PGAM1, DSC1, PDIK1L, RNASE1, LAMP1, SELENBP1, UTRN, TYMP, C1S, SPA17, CTSZ, HTRA1, STAM, SERPINB1, CORO1A, ORM2, DPP4, NIPBL, SYNE2, LGALS1, APOH, SHBG, APOB, ENPP2, OLFM1, VSIG4, PRG4, AEBP1, ARPC3, ACAN, DCD, TEX15, CILP, C14orf39, F2, PPIP5K2, COL6A1, HPS1, PZP, HAPLN3, RYR1, BTD, HSPA8, TNXB, ACTN4, FGFBP2, MSN, YWHAZ, HAPLN1, PIK3C2G, FOXP2, TTPAL, ROBO4, COLEC11, IGFBP7, RRAGA, CCDC125, ITGAM, TNFAIP6, CPB2, CD14, HHIP, IGF1, PROCR, SERPINF1, VCL, FUCA2, C9, CILP2, DBI, GM2A, CRISP3, ARPC5, SIRPB1, ANXA1, CFP, LMTK2, MMP1, FCGR3B, C4BPA, PCYOX1, CHAD, YWHAB, APOC2, MPO, C7, TTK, FSTL1, THBS1, PLS1, UGP2, LRRC58, FLNA, CNTN1, RNASET2, FTL, H2AC14, PFN1, HYOU1, ADAM19, COL6A2, PLXDC2, CNDP1, BCAM, SIRPA, DAG1, APOD, HSP90B1, HADHA, GSTT1, MRC2, AGT, C1QB, BASP1, C5, COL4A3, C6, SPARCL1, PTPRJ, SIM2, PSMB6, MMP8, KIT, ALDOA, B3GNT2, RELN, CNGB1, GPLD1, SOD3, BCL9, VAT1, SPON1, CFL1, PROC, CTSB, FN1, TPM3, ILF3, APOE, LTA4H, SNX6, IL1RAP, COL15A1, TKT, LRR1, PDGFRB, VCAN, KCTD12, ITGBL1, C10orf88, CACNA2D1, CTSL, H2BC5, MMP2, HK3, GPATCH3, TIMD4, RARRES2, SUN3, FCN3, TBC1D1, UBC, AXL, P4HB, CCL14, C8A, CD248, PTGDS, SEMA4B, C8B, JAML, MINPP1, CYP2C8, NID1, PSMB8, POSTN, APOC1, HYI, C4A, CALR, MVB12A, CAPZA1, PDIA3, ADGRV1, F11, HNRNPA1, FETUB, SELENOP, ICAM2, CAT, HEBP2, LMNA, HSPA5, AMY2B, SPARC, S100A8, ACTRT2, ITIH2, BCHE, C8G, SELL, ARPC1B, CDH13, AHSG, HPX, TTR, IGFBP5, RASGEF1A, ADA2, SERPINA6, APOL1, HLA-G, LMAN2, PSMB10, METTL9, MST1, VNN1, SERPING1, MLIP, GADD45GIP1, GEMIN5, GSTP1, LILRA1, CFB, LCP1, C1QA, FTH1, H2AZ1, CHL1, VCAM1, GSTO1, CLEC3B, EGFR, FAP, TPI1, PROS1, HMGB2, FAH, MYH11, FMOD, PON1, RNH1, APOA1, TTN, PDPN, ARHGDIB, CHI3L1, H6PD, CHGA, CCDC66, ORM1, SEC16B, QSOX1, C1QC, GRN, ALDOC, CTSC, ARPC4, F13B, EFEMP1, PRPF6, YWHAH, IGF2R, BLVRB, LDHA, ARHGDIA, TNC, FBN1, SERPINA3, THY1, NPM1, AFM, MMP3, CRTAC1, CAPNS2, PPBP, DNAH12, CD44, HSPG2, HDGF, ADIPOQ, EXTL2, LDHB, NEO1, MTHFD2, TGFBI, IGFBP4, NRP1, ANKRD18A, C1R, KNG1, ANPEP, A1BG, FKBP1A, SLC14A2, CFHR5, COL1A1, COL6A3, ICAM1, PEPD, KLKB1, SERPINA10, CPN1, MASP1, EZR, ACTR3, SERPINA5, PLG, APCS, HBA1, PROZ, RDX, ATRN, PGK1, HP, GSS, CAPG, H4C1, ABI3BP, LRG1, COP1, CSF1R, DUOX1, LCAT, NID2, SAA4, AZGP1, RCSD1, MXRA5, TALDO1, NME1, THAP4, FGA, ACTR2, HNRNPC, PLXDC1, APOC3, HELB, A2M, DCN, CD109, GPI, CDH6, C4BPB, CPN2, HGFAC, GAPDH, CD55, ZSWIM6, CADM1, PGLYRP2, PVR, REG1A, ICOSLG, CFHR2, VPS4A, SERPIND1, COMP, PPIC, TIMP1, GLIPR2, APOM, CBX3, CPQ, ADGRF5, KRT1, MMP9

Column: 1559-0275-11-1.nxml--Gene_symbol
Caption: to OA. The list of proteins involved in the glycolytic pathway that were upregulated ≥**3**  List of upregulated proteins in RA involved in glycolytic pathwayHK3GPIALDOAPGK1PGAM1ENO1PKM2LDHAMDH1
Genes (9): ALDOA, MDH1, PGK1, ENO1, PGAM1, GPI, LDHA, PKM, HK3
